Source: Rummagene, which extracts columns of genes from supplementary tables. Genes are given as human symbols even where the study used another organism, and not in the table's order.

Genes (14): ZNF750, CELF1, LRP2, MTNR1B, ZFAND3, QPCTL, SPC25, NOTCH2, FN3KRP, ABCC8, SLC30A8, IDE, SPPL3, NCKAP1L
Column: v1.xml-Table_4-Gene

Paper: PMC6512969
